Paper: PMC4465410
Source: Rummagene, which extracts columns of genes from supplementary tables. Genes are given as human symbols even where the study used another organism, and not in the table's order.

Column: v1.xml-Table_1-Controls
Genes (11): BBS9, C12orf57, C2, C3, C4A, C5, C6, C7, C9, PLAC8, SUPT20H
